Paper: PMC4391586
Gene lists read by software from the paper's tables and supplementary files (Rummagene). Names were converted to human gene symbols, whatever the organism studied; row order is not kept.

Column: or-33-05-2176.nxml--Gene
Caption: observed in the expression levels of RNA-related abnormalities in AML between the two groups (**Table III**)  Relative expression levels of the gene-related abnormalities in AMLLowABCB1BAALCERGMN1JAK2WT1
Genes (6): WT1 ABCB1 BAALC ERG MN1 JAK2
